Paper: PMC7283503 (part 2 of 2)
Gene lists read by software from the paper's tables and supplementary files (Rummagene). Names were converted to human gene symbols, whatever the organism studied; row order is not kept.

Column: Table_1.XLSX-Transcriptome_data_cats-RNA-Seq_Analysis_of_Normal_and_Inflammatory_Lesions_in_a_Feline_Model_Differentially_expressed_genes_in_Lesions_vs_Normal_2X_fold-change_cut-off_1
Genes (1730): A2M, A4GALT, AACS, AANAT, ABCA10, ABCA13, ABCA4, ABCA7, ABCA9, ABCB10, ABCB7, ABCC10, ABCC6, ABCD2, ABCG2, ABCG5, ABHD14B, ABHD16B, ABHD6, ABLIM2, ABRAXAS1, ACACA, ACACB, ACAD10, ACAP2, ACER3, ACKR2, ACKR3, ACLY, ACOT11, ACOT12, ACP3, ACSBG2, ACSL5, ACSL6, ACSS2, ACTG2, ACTN2, ACTN3, ACTN4, ADA, ADAM10, ADAM20, ADAMTS15, ADAMTS2, ADAMTS3, ADAMTS5, ADAMTS6, ADAMTS8, ADAMTSL2, ADAP2, ADCY2, ADCY3, ADCY4, ADCY5, ADCY6, ADIRF, ADPRS, AEBP2, AFAP1L2, AFF3, AGAP3, AGMAT, AGMO, AGPAT3, AGPAT5, AGR3, AHR, AIFM3, AIM2, AJUBA, AKNA, AKTIP, ALOX12B, ALOX15B, ALOX5AP, ALPL, ALS2CL, AMOTL2, ANGEL2, ANGPTL3, ANGPTL5, ANGPTL6, ANKMY2, ANKRD13B, ANKRD13D, ANKRD2, ANKRD23, ANKRD29, ANKRD33B, ANKRD36, ANO10, ANO2, ANO7, ANXA10, ANXA2, ANXA3, ANXA4, ANXA7, AOAH, APBB1IP, APLP2, APOA2, APOE, AQP4, ARAP3, AREG, ARF4, ARG2, ARHGAP10, ARHGAP26, ARHGAP27, ARHGAP31, ARHGAP33, ARHGAP5, ARHGEF16, ARHGEF17, ARHGEF26, ARHGEF38, ARHGEF5, ARHGEF6, ARL4D, ARL5C, ARL6IP5, ARL8A, ARMCX3, ARMCX4, ARPC1A, ARPC1B, ARRDC3, ARSA, ARSD, ARSF, ASAH2, ASAP1, ASB17, ASB3, ASB6, ASCL3, ASGR2, ATG4D, ATG9B, ATL3, ATOSA, ATP10D, ATP12A, ATP1A3, ATP2A2, ATP5MJ, ATP5PF, ATP6V1D, ATP8B3, AVIL, B3GALNT2, B3GALT5, B3GNT8, B4GALNT4, B4GALT6, B4GALT7, BAIAP2L2, BAIAP3, BATF, BATF3, BAZ2B, BCAN, BCL2L12, BCL2L14, BCL6B, BCL7A, BDH2, BDKRB2, BFAR, BGN, BICDL2, BIK, BIN2, BIN3, BLNK, BLVRB, BMP2, BMP8B, BNC2, BOK, BPHL, BPI, BPIFC, BST2, BTK, BTLA, C11orf71, C12orf57, C1QB, C1QC, C1QTNF2, C1R, C1S, C4BPA, C5orf47, C8G, CA10, CA3, CAB39L, CACNA1C, CACNA1H, CACNA1S, CACNB2, CACNB4, CACNG2, CADM1, CADM4, CALCRL, CALHM3, CALHM5, CALML4, CALML6, CAMK1D, CAMK2A, CAMK2B, CAMKK2, CAMP, CAMSAP3, CAPN15, CAPN2, CAPN7, CAPNS1, CAPNS2, CARMIL2, CASK, CASQ2, CAST, CBLC, CBR4, CBX3, CCDC174, CCDC185, CCDC22, CCDC88B, CCK, CCL15, CCL20, CCL23, CCL3, CCL5, CCN6, CCND2, CCND3, CCR2, CCR5, CCR7, CCR8, CCRL2, CD164, CD22, CD28, CD300LB, CD300LG, CD38, CD3D, CD3E, CD3G, CD48, CD5, CD5L, CD6, CD7, CD70, CD79A, CD79B, CD81, CD8A, CDC42BPG, CDC42EP2, CDC42EP3, CDC42SE2, CDCA7L, CDCA8, CDH12, CDH2, CDH4, CDH6, CDHR2, CDK5R2, CDNF, CEACAM20, CEBPB, CECR2, CELSR2, CELSR3, CEP170B, CEP76, CEP85L, CERS4, CES2, CES3, CFAP47, CFD, CFI, CFP, CGN, CH25H, CHAF1B, CHI3L2, CHRD, CHRDL2, CHRNA2, CHRNB2, CHRND, CHRNG, CHST13, CHST4, CHST5, CIART, CIDEA, CILP, CKM, CLCN4, CLCN5, CLDN2, CLDN5, CLDN9, CLEC10A, CLEC14A, CLEC1A, CLEC1B, CLEC2D, CLEC4D, CLEC4E, CLEC4G, CLEC5A, CLEC6A, CLEC9A, CLIC3, CLIC4, CLINT1, CLIP2, CLIP3, CLIP4, CLU, CLUH, CMAS, CMKLR2, CMTM5, CMTM8, CNFN, CNKSR2, CNTNAP2, COBL, COG8, COL4A2, COL4A3, COL4A6, COL5A2, COL5A3, COL6A2, COL6A3, COL8A2, COMMD9, COMP, COQ5, COQ8B, CORIN, CORO1A, CORO2B, CORO7, COX7A2, CP, CPA3, CPE, CPM, CPNE8, CPT1C, CPXM2, CPZ, CRABP2, CRACDL, CREB3L3, CREM, CRIP3, CRYAA, CRYBG2, CRYGS, CSAD, CSF1R, CSF2RA, CSF3, CSF3R, CSRP2, CST7, CST8, CSTA, CSTF3, CTBS, CTDSPL, CTNND2, CTSB, CTSH, CTSK, CTSS, CTSW, CTSZ, CXCL10, CXCL13, CXCL9, CXCR4, CXCR5, CYB5R3, CYBA, CYBB, CYGB, CYP1A2, CYTH2, DAAM2, DAGLA, DAPK3, DCAF10, DCHS2, DCST2, DCT, DCUN1D3, DCXR, DDIT4, DDR1, DDR2, DDX39A, DENND5A, DEPTOR, DES, DGAT2, DGKD, DGUOK, DHH, DHRS4, DHRS7C, DHX33, DIRAS3, DLC1, DLG4, DLG5, DLGAP4, DLX5, DLX6, DMKN, DMPK, DNAI3, DNAJC19, DNASE2, DNMBP, DOCK11, DOCK3, DOCK5, DOCK6, DOK2, DOK3, DOK6, DPP4, DPYS, DPYSL3, DPYSL4, DRC2, DRC7, DSC3, DSG2, DSP, DSTYK, DUOX2, DUOXA2, DUSP10, DUSP11, DUSP14, DUSP15, DUSP3, DUSP8, DYNLL2, DYSF, E2F6, EBF2, ECE2, ECHDC3, EDEM2, EDN2, EDNRA, EEIG1, EFEMP1, EFHD2, EFNA1, EFTUD2, EGFL7, EGFLAM, EGFR, EHF, EIF2AK4, ELF4, ELK4, ELMO2, ELOVL2, ELP6, EMB, EML2, EMP2, ENDOU, ENG, ENO2, ENO4, ENPP3, ENPP4, ENTPD4, EPB41L3, EPB41L4A, EPGN, EPHA2, EPHA3, EPHA5, EPHB4, EPHX3, EPHX4, EPM2A, EPS15, ERBB3, ERBB4, ERG, ERN2, ESAM, ESRP2, EVI2B, EVI5L, EXOC3L2, EXT1, EYA3, EZR, F2R, F2RL3, FA2H, FABP6, FADS2, FAIM, FAM110A, FAM120A, FAM124B, FAM131C, FAM13C, FAM149A, FAM151A, FAM167B, FAM180B, FAM20A, FAM20B, FAM219B, FAM3B, FAM3D, FARP2, FAS, FASN, FBN2, FBXO46, FCAR, FCER2, FCGR1A, FCHO2, FCRL2, FCRL3, FCRLA, FEM1B, FES, FETUB, FFAR1, FFAR3, FGD3, FGD4, FGFBP2, FGFR2, FGFR3, FGFR4, FGFRL1, FGR, FIBIN, FICD, FITM2, FKBP11, FKBP1A, FKBP5, FKBP8, FLNC, FLT4, FMNL2, FMO3, FNDC3B, FNDC5, FOSB, FOSL2, FOXN2, FOXP4, FREM1, FRMD4B, FUBP3, FUT4, FXYD2, FXYD6, FZD5, FZD7, G6PD, GAB3, GABRA4, GADD45B, GALE, GALNT16, GALNT17, GASK1B, GATA3, GBP6, GBP7, GCAT, GCNT3, GDA, GDF11, GDPD3, GEM, GFRA3, GIMAP7, GIPC2, GJA5, GJB3, GJB4, GJB6, GJC3, GLA, GLB1L, GLIS3, GLRX3, GLTP, GLUL, GMDS, GMFG, GMIP, GNAI2, GNAI3, GNAL, GNAS, GNB4, GNE, GNG12, GNG13, GNG4, GNG8, GNGT2, GNMT, GNS, GPD1L, GPD2, GPI, GPM6B, GPR183, GPR85, GPR88, GPRC5A, GPRC5C, GPRIN3, GPSM2, GPSM3, GPX8, GRAMD1A, GRAMD1B, GRB2, GREM2, GRHL1, GRHL2, GRHL3, GRIN2C, GRIP2, GRP, GSDMC, GSDMD, GSR, GSS, GSTA5, GSTM4, GUCY2D, GUSB, GYPC, GZMA, GZMB, GZMK, H1-1, H1-2, HAS3, HAVCR2, HBEGF, HCK, HEATR4, HERC6, HEYL, HHATL, HIBCH, HIF1A, HIPK3, HJURP, HLA-DMA, HLA-DOA, HLX, HMCN1, HMGA2, HMGCL, HMGCR, HMGCS2, HPGD, HPN, HPS4, HPS6, HR, HRAS, HS3ST2, HSD11B1L, HSD17B14, HSD17B3, HSH2D, HSPA12A, HSPA12B, HSPB3, HSPB7, HTR1B, HTRA2, HTRA4, HYAL2, HYPK, IBSP, ICAM1, ICAM2, ID2, IDH2, IDI2, IDO2, IFIT3, IFNG, IGFBP3, IGFBP7, IGSF22, IKZF2, IKZF3, IL10RA, IL11, IL11RA, IL12RB2, IL15RA, IL17A, IL17RC, IL17RD, IL17RE, IL18RAP, IL1A, IL1B, IL1R2, IL20RB, IL21, IL21R, IL22RA2, IL25, IL2RA, IL2RB, IL2RG, IL34, IL36RN, IL6, IL7R, ILF3, IMP4, INHBA, INKA1, INPP5D, IPPK, IQSEC2, IRAK3, IRF7, IRF9, IRS2, IRX6, ISL2, ITGA10, ITGA2, ITGA2B, ITGA5, ITGA6, ITGA8, ITGAL, ITGAM, ITGAX, ITGB1, ITGB3, ITGB8, ITIH5, ITIH6, IVL, JPH2, JUP, KANK2, KANK3, KAT2B, KAT6A, KCNAB2, KCNAB3, KCNE3, KCNE4, KCNE5, KCNK15, KCNK2, KCNK6, KCNMB2, KCNMB4, KCTD13, KCTD16, KCTD17, KCTD18, KCTD2, KCTD6, KDM1B, KDM5B, KDR, KEL, KERA, KIF13A, KIF1B, KIF1C, KIF21A, KIF21B, KIF3C, KLC4, KLF10, KLF16, KLHDC8B, KLHL31, KLHL32, KLHL41, KLHL6, KLK12, KLK13, KLK5, KLK6, KLRB1, KLRF2, KNL1, KREMEN2, KRT17, KRT18, KRT2, KRT20, KRT24, KRT25, KRT3, KRT4, KRT5, KRT76, KRT77, KRT79, KRT8, KRT80, KRTDAP, KSR1, KYAT3, LAMA4, LAMA5, LAMB2, LAMB4, LAMP3, LARP7, LAT, LBH, LCK, LCP2, LDB3, LDLR, LDLRAD3, LDLRAD4, LEFTY2, LGALS2, LGALSL, LGMN, LGR5, LHFPL3, LHX8, LIF, LIMS3, LIN7B, LINGO2, LIPH, LIPK, LIPM, LITAF, LMAN1L, LMOD2, LOXL2, LOXL3, LOXL4, LPAR3, LPAR4, LPAR6, LPCAT4, LPL, LPXN, LRFN5, LRMDA, LRP4, LRP5, LRRC26, LRRC39, LRRC40, LRRC4B, LRRC75B, LRRC8E, LRRN3, LRRN4CL, LSR, LSS, LTA, LTB, LTF, LUM, LXN, LYPD2, LYPD3, LYPD6B, LYZ, MACROH2A1, MAEA, MAGI2, MAL, MAN2A2, MAOA, MAOB, MAP1S, MAP3K10, MAP3K13, MAP3K2, MAP3K7, MAP4K2, MAP7D3, MAPK13, MAPK14, MAPK7, MAPK8IP2, MARK3, MAST4, MAX, MB, MCAM, MCM4, MCOLN3, MCRIP2, MCTP2, MDFI, MEDAG, MEF2B, MEF2C, MEFV, MEGF10, MEIOB, MEIS2, MEOX2, MERTK, METTL25, MFNG, MFSD2B, MFSD6, MFSD6L, MGAT2, MGAT5B, MICAL2, MIF, MIF4GD, MIIP, MME, MMP10, MMP12, MMP13, MMP15, MMP2, MMP20, MMP3, MMP9, MMRN2, MOB3A, MOB3B, MOCOS, MOCS2, MORN3, MPDZ, MPL, MPND, MPZL3, MRGPRF, MRPS6, MS4A2, MS4A8, MSI2, MSN, MUC16, MUC21, MUC5B, MVB12B, MVD, MVK, MYBPC3, MYBPH, MYCBPAP, MYH11, MYH15, MYH3, MYH8, MYL11, MYL2, MYL3, MYL4, MYL5, MYLK3, MYO1F, MYO1G, MYO5A, MYO5B, MYOC, MYOG, MYOM2, MYOM3, MYOT, MYOZ2, MYOZ3, NACC1, NALF2, NAMPT, NAPSA, NCAM2, NCF2, NCKAP1L, NCMAP, NCR2, NDC80, NDEL1, NDN, NDRG3, NDUFB7, NEB, NEBL, NECTIN2, NEK7, NEMF, NFATC2, NFATC3, NFKBIE, NGEF, NHLRC2, NIBAN2, NIBAN3, NID2, NINJ2, NKIRAS2, NLRC4, NLRP13, NMUR1, NNAT, NNMT, NNT, NOD2, NPAS2, NPC2, NPFFR1, NPPC, NPTXR, NPY, NR1H4, NR2F2, NR4A2, NR4A3, NRAP, NRP2, NRROS, NT5DC3, NT5E, NTF4, OAT, OCLN, OGT, OLFML2B, OPLAH, ORMDL3, OS9, OSBP2, OSBPL11, OSM, OTUD7A, OTX2, OVOL2, OXGR1, P2RX2, P2RX5, P2RY11, P2RY13, P2RY14, P2RY2, PABPC4, PACSIN2, PADI2, PADI3, PAK2, PANX2, PAPLN, PAQR6, PARD6B, PARVG, PAX2, PAX6, PC, PCDH20, PCDH8, PCDHGC3, PCED1B, PCOLCE, PCP2, PCSK1N, PDCD10, PDCD2, PDCD5, PDE10A, PDE1B, PDE4A, PDE4C, PDGFB, PDGFRB, PDIA5, PDIA6, PDK4, PDLIM3, PDLIM5, PER3, PEX11G, PEX2, PFKFB2, PFKFB3, PFKFB4, PGAM5, PGAP3, PGLYRP4, PHACTR2, PHF13, PHGDH, PHKG2, PHLDB3, PHLPP2, PHOSPHO2, PIGA, PIGM, PIGR, PIGU, PIGZ, PIK3C2G, PIK3CG, PIP4K2A, PIR, PITPNM2, PITX3, PJA2, PKDCC, PKIG, PKP2, PKP4, PLA2G4A, PLA2G4D, PLA2G4E, PLA2G4F, PLAC9, PLAU, PLAUR, PLBD2, PLCB3, PLCB4, PLD2, PLD3, PLD5, PLEK, PLEKHA7, PLEKHA8, PLEKHG1, PLEKHG3, PLEKHG4, PLEKHG7, PLEKHH2, PLIN3, PLIN4, PLK3, PLLP, PLN, PLOD2, PLVAP, PLXNB2, PLXNB3, PMEL, PMVK, PNMA2, PNP, PNPLA2, PODXL, POLR2B, POLR3GL, POMC, POU2AF2, POU2F3, PPARA, PPIP5K2, PPL, PPP1R13B, PPP1R1A, PPP1R3B, PPP1R3C, PRDX3, PRDX5, PREB, PREX2, PRKCB, PRKCG, PRKCQ, PRKCZ, PROM2, PRR15L, PRRG3, PRRG4, PRSS36, PSAP, PSCA, PSMB11, PSTPIP2, PTAFR, PTGES, PTGFR, PTHLH, PTK2B, PTK7, PTPN14, PTPN23, PTPN4, PTPN6, PTPN7, PTPRB, PTPRC, PTPRF, PTPRJ, PTPRM, PTPRU, PUS7L, PVR, PXDN, PXDNL, PYCR2, PYGL, PYGM, QPCTL, RAB11FIP5, RAB25, RAB26, RAB27A, RAB31, RAB32, RAB38, RAC2, RAD52, RAET1E, RAMP3, RAP1GAP, RAP2A, RAP2B, RAPSN, RARG, RASA4, RASD2, RASEF, RASGEF1A, RASGRP2, RASGRP4, RASL11A, RASSF5, RASSF8, RAX, RBBP8NL, RBM48, RBMS3, RBP2, RBP3, RBSN, RCOR2, RDH12, RDH13, RDH16, REC114, RECK, REEP3, REEP5, RELT, REM2, RERGL, RETN, RETSAT, RFWD3, RGL2, RGS13, RGS17, RGS19, RGS6, RHBDL3, RHBG, RHCG, RHOBTB2, RHOD, RHOH, RILP, RIMKLA, RIMS4, RINL, RIOX1, RIOX2, RIPK4, RIPOR1, RIPOR2, RND2, RNF144A, RNF150, RNF170, RNF25, RNF44, RNFT2, ROBO2, ROGDI, ROPN1L, RORA, RORC, RPL3L, RRAD, RRM2, RSPO3, RTKN, RTP5, RUBCNL, RXRA, RYR2, S100A10, S100A11, S100A9, S1PR2, S1PR3, S1PR4, S1PR5, SACK1A, SACK1B, SACK1C, SACK1F, SACK1G, SARDH, SBK3, SCARF2, SCCPDH, SCIMP, SCN4A, SCN4B, SCNN1A, SCNN1B, SCUBE3, SDC2, SDC4, SDE2, SEC11C, SEC14L3, SEC24A, SEC24D, SEL1L, SELL, SELP, SEMA3G, SEMA4G, SEMA6A, SEMA6C, SEMA7A, SERINC3, SERPINA2, SERPINA4, SERPINB11, SERPINB13, SERPINB2, SERPINB6, SERPINB7, SERPINE2, SERPINE3, SERPINF2, SERPINH1, SESN3, SF1, SFRP2, SFXN4, SGSM3, SH2D1A, SH2D2A, SH2D3C, SH3BGR, SH3BGRL3, SH3BP2, SH3GL3, SH3RF2, SH3RF3, SH3TC2, SHE, SHF, SHISA3, SHISA5, SHOX, SHROOM3, SHROOM4, SIDT2, SIPA1L3, SKAP2, SLA, SLAMF7, SLAMF8, SLAMF9, SLC11A2, SLC12A8, SLC13A3, SLC15A4, SLC16A12, SLC16A14, SLC16A2, SLC16A4, SLC16A7, SLC22A4, SLC25A14, SLC25A22, SLC25A27, SLC27A5, SLC2A10, SLC2A13, SLC2A2, SLC2A5, SLC2A7, SLC35D3, SLC35E4, SLC35G3, SLC37A2, SLC38A11, SLC38A2, SLC38A6, SLC39A14, SLC39A6, SLC39A9, SLC41A3, SLC43A2, SLC49A3, SLC51A, SLC5A10, SLC5A11, SLC5A2, SLC5A6, SLC5A7, SLC6A12, SLC6A3, SLC6A5, SLK, SLPI, SLURP2, SMAD7, SMCO4, SMPDL3A, SMPDL3B, SMPX, SMTNL2, SMYD4, SMYD5, SNAI2, SNCA, SNCG, SNX21, SOD3, SORBS3, SORCS3, SOX10, SPACA5, SPATA13, SPATA21, SPATA25, SPATA33, SPEG, SPHK2, SPINK6, SPINK8, SPINT1, SPINT2, SPIRE2, SPOCK3, SPP2, SPTBN2, SPTBN4, SPTSSB, SREBF2, SSC5D, SSH3, SSR3, ST14, ST6GAL2, ST6GALNAC2, ST8SIA6, STAB2, STAC, STAC3, STARD3NL, STARD9, STEAP1, STEAP4, STK11, STK25, STK31, STRN, STX3, STXBP5, SULF2, SULT1B1, SWSAP1, SYNGR4, SYT8, TAGAP, TAGLN, TAMALIN, TAOK1, TAPBP, TAS1R2, TBC1D10C, TBC1D17, TBC1D22B, TBC1D2B, TBC1D3, TBX22, TBX3, TBXA2R, TCAP, TCHHL1, TEAD3, TEC, TECPR2, TEF, TEK, TENM3, TENT5B, TESC, TET1, TFAP2A, TFAP2B, TFAP2C, TFPI, TFR2, TGDS, TGFA, TGFBR3, TGM2, TGM3, TGM4, TGM6, TGM7, THBS2, THBS3, THEM5, THEM6, THSD4, TIAM2, TICRR, TIFAB, TIMP2, TIPE3, TJAP1, TJP2, TJP3, TLCD2, TLCD3A, TM4SF19, TM6SF2, TMC5, TMCO1, TMED4, TMEM106A, TMEM106C, TMEM141, TMEM150B, TMEM176A, TMEM176B, TMEM184A, TMEM45B, TMEM52, TMEM53, TMEM59L, TMEM62, TMEM63B, TMEM72, TMEM80, TMEM86A, TMIGD2, TMLHE, TMOD2, TMPRSS11D, TMPRSS5, TMPRSS7, TMT1B, TNC, TNF, TNFAIP3, TNFRSF11B, TNFRSF13B, TNFRSF18, TNFRSF1B, TNFRSF25, TNFSF15, TNN, TNNC2, TNNI2, TNNT2, TNS4, TNXB, TOM1L2, TOX, TPM2, TPM3, TPMT, TRAF3IP2, TRAF5, TREM2, TREML2, TRIB2, TRIB3, TRIM55, TRIM6, TRIM60, TRIM64, TRIM73, TRIML1, TRMU, TRPM3, TRPM5, TRPV3, TRPV4, TSPAN16, TSPAN19, TSPAN5, TSPYL5, TSPYL6, TTC21B, TTC23, TTC29, TTC39A, TTC7A, TTC7B, TTPA, TUBB2A, TXN, TXNIP, TYROBP, UBASH3A, UCP3, UGGT2, UNC13D, UNC45A, UNC5A, UNC93A, UPK3A, UPK3B, URI1, USP3, USP36, USP6, USP6NL, UTP25, VANGL2, VASH2, VASN, VAV2, VAV3, VEGFC, VEGFD, VILL, VIM, VIPR2, VNN2, VPS26B, VPS54, VSIG10L, VSTM4, VTI1B, VWA5A, VWF, WAS, WASL, WDR54, WDR55, WFDC3, WIPF2, WIPI2, WNK3, WNT10A, WNT3A, WNT4, WNT5B, WWC2, XDH, XIAP, XIRP2, XKR6, XPA, XPNPEP3, YBX3, YDJC, YPEL5, YWHAQ, ZBTB47, ZC3H12D, ZDHHC14, ZDHHC15, ZDHHC22, ZDHHC6, ZEB2, ZFP2, ZG16B, ZMAT4, ZNF23, ZNF276, ZNF367, ZNF385B, ZNF492, ZNF57, ZNF618, ZNF623, ZNF684, ZNF711, ZP2, ZSWIM5
